Paper: PMC7262576
Source: Rummagene, which extracts columns of genes from supplementary tables. Genes are given as human symbols even where the study used another organism, and not in the table's order.

Column: v1.xml-Table_3-Unnamed_0
Genes (11): DEFB1 EDNRB SPP1 VHL SETD2 TSPAN7 BAP1 CSNK2A1 TP53 PECAM1 PBRM1
